Paper: PMC12824326
Source: Rummagene, which extracts columns of genes from supplementary tables. Genes are given as human symbols even where the study used another organism, and not in the table's order.

Column: 41467_2025_67492_MOESM3_ESM.xlsx-Sheet1-marker_gene
Genes (11): GZMB, PAX8, CD96, ESRP1, TOP2A, ESR1, PECAM1, SFRP1, FOXJ1, CD14, RGS5
